Source: Rummagene, which extracts columns of genes from supplementary tables. Genes are given as human symbols even where the study used another organism, and not in the table's order.

Genes (9): BCL2, EPOR, ERBB2, HPRT1, KRT8, MMP2, PGR, SETD2, VEGFA
Column: BMRI2018-8691569.nxml--Genes
Caption: HPRT, PGR, VEGF, HER-2, HIF-1α, Bcl-2, MMP-2, and EPOR and negative for ER gene (**Table 4**)  Molecular markers for murine (3T3) fibroblast and canine mammary gland tumor (CMT) adenocarcinoma cells3T3 Murine fibroblastCK-8HPRTERPGRVEGFHER-2HIF-1αBcl-2MMP-2EPOR

Paper: PMC6205321
